Source: Rummagene, which extracts columns of genes from supplementary tables. Genes are given as human symbols even where the study used another organism, and not in the table's order.

Genes (9): RPL32 RPL28 RPL26 RPL21 RPL22 RPL29 RPL24 RPL27 RPL23
Column: 41522_2025_795_MOESM1_ESM.pdf-19-L19

Paper: PMC12316884
